Paper: PMC4568440
Gene lists read by software from the paper's tables and supplementary files (Rummagene). Names were converted to human gene symbols, whatever the organism studied; row order is not kept.

Column: v1.xml-Table_1-Protein
Genes (21): APC, BUB1B, BUB3, CDC20, CENPE, CENPH, CENPL, CLASP1, CLASP2, DLGAP5, DSN1, HDAC3, KIF11, KIF18A, KIF2B, KIF2C, KNSTRN, NDC80, NUF2, PLK1, SGO1
